Paper: PMC5710946
Gene lists read by software from the paper's tables and supplementary files (Rummagene). Names were converted to human gene symbols, whatever the organism studied; row order is not kept.

Column: oncotarget-08-91558-s006.xls-super_enhancer-Supplementary_Table_5_The_identified_regulations_on_the_shared_targeting_genes_by_super-enhancers_multiple_proximal_enhancers
Caption: total of 1909 gene-sample pairs with the potential to be subject to super-enhancer regulation (**Supplementary Table 5**)
Genes (582): AARS2, ABCB8, ABCC10, ABCF2, ACAA1, ACTN4, ACTR2, ADAM17, ADAMTS16, ADCY3, AFMID, AGPAT3, AK3, AKAP12, AKT1, AKT2, ALG1, ANKRD49, ANKRD54, AP2M1, APEX1, ARAP1, ARCN1, ARHGEF2, ARL8A, ARMC6, ARPC2, ARRDC2, ASAP3, ASB13, ASH2L, ATF6B, ATG16L2, ATG9A, ATP2B4, ATP5MJ, AXIN1, BACE1, BAG3, BAG4, BAG5, BCCIP, BCL9L, BICD1, BLCAP, BLVRB, BMERB1, BNC2, BOC, BPGM, BPNT2, BTG2, C11orf24, C14orf119, C1R, C1RL, C1S, C1orf21, C8orf58, CAPN2, CAPZB, CBS, CCDC34, CCNL1, CD22, CD9, CDC37, CDC37L1, CDC42EP1, CDKN1B, CEBPB, CFAP410, CHCHD3, CHD4, CHERP, CHIC2, CHMP7, CHPF, CLSTN1, CLSTN3, CNOT4, CNPY3, COL14A1, COL16A1, COL6A3, COPB2, COPS7A, COPS8, CORO1C, COX17, COX7A2L, CREB3L2, CREM, CSNK1A1, CTBP2, CTNND1, CTSA, CTSS, CTTN, CUL7, CYB5R1, CYCS, CYREN, DAD1, DCPS, DCTN4, DCTN6, DDX47, DDX54, DERA, DES, DEXI, DHX32, DKK3, DLG5, DLGAP4, DMPK, DMWD, DNAAF9, DNAJA3, DNAJA4, DNAJC21, DNAJC5, DPM1, DSG2, DSTN, DYNLRB1, ECH1, ECSIT, EDC3, EIF3D, EIF3K, EIF3L, EIF4E2, EIF4EBP1, ELL, EMP2, ENO2, ENSA, ENTREP3, EPAS1, EPHB3, EPHX1, EPS8, ERLIN2, ETNK2, FAHD1, FAM131A, FAM89B, FARP1, FBXL5, FBXO17, FGFR1, FHL3, FIBP, FKBP8, FLAD1, FMNL2, FMOD, FNDC3B, FOSL2, FOXRED2, FRMD8, FTL, FXYD5, FYRD1, G6PD, GAA, GAB2, GALE, GAPDH, GCAT, GDE1, GDF15, GDI2, GEMIN6, GEMIN7, GET3, GFPT1, GGA1, GGPS1, GLIS2, GLIS3, GLRX5, GLTP, GLUL, GOLPH3, GPC1, GPR157, GPX3, GRWD1, GSPT1, GTF2E2, GTF3C2, GTPBP2, H3C4, H6PD, HADHB, HAPLN2, HAUS4, HAUS5, HDAC1, HDLBP, HEBP1, HOXC4, HOXC6, HOXD3, HOXD4, HRCT1, HSPA12A, HTRA1, IER2, IGFBP5, IGFBP7, IMP3, INF2, ING3, IPO9, IRF2BP2, IRGQ, ISCU, ISG20L2, ISYNA1, ITGB1, ITGB1BP1, ITPKC, JAK3, JUND, KANK1, KANK2, KCNH2, KCNK6, KCTD10, KHDC4, KIF1B, KLC1, KLF10, KREMEN1, LAMC1, LANCL2, LAPTM4B, LCLAT1, LMNA, LOXL2, LRP10, LRP5, LRRC42, LSM1, LTBR, LYL1, MAD2L1BP, MAEA, MAGEF1, MAML2, MAMSTR, MAP1S, MAP3K20, MAP4, MCFD2, MCL1, ME3, MED26, MEF2D, MESD, METAP2, MGAT3, MGRN1, MINDY4, MKRN1, MLF2, MLLT10, MNT, MOV10, MRI1, MRPL15, MRPL52, MRPS12, MRPS6, MSI2, MSL1, MTA3, MTCH1, MUS81, MVK, MXI1, MYC, MYL12B, MYO10, MYO1C, NAB2, NACC1, NANOS3, NCALD, NCOR2, NDRG1, NDST1, NDUFB4, NDUFB5, NDUFC2, NEDD9, NES, NET1, NFIX, NFKBIB, NFX1, NME3, NMRAL1, NOL9, NR2C2AP, NTAN1, NUCKS1, NXN, OPA3, OPTN, OSR2, OTUD3, PABPC1L, PABPC4, PAM16, PARD6B, PCGF3, PCSK7, PCYT2, PDCD6, PDIA6, PDLIM2, PEDS1, PEF1, PEPD, PEX5, PEX6, PFN2, PGAP6, PGS1, PHC2, PHF20, PHLDA3, PHLDB1, PIK3R2, PKD1, PKDCC, PKNOX1, PLAT, PLD1, PLD3, PLEKHG2, PLEKHO1, PLPBP, PLTP, PLXNA4, PMF1, PML, POGZ, POLA2, POLR2F, POLR2H, PPFIBP1, PPM1B, PPP1CB, PPP1R13B, PPP1R14A, PPP2CB, PPP2R5C, PRDX3, PREB, PRKACA, PRKCE, PRKCSH, PRMT2IP, PRSS23, PSMB2, PSMB5, PSMD14, PSMD2, PSMD6, PSMD8, PTP4A2, PTPN9, PUS3, PXDN, PXN, PYCR2, QPCTL, QSOX1, QTRT1, RAB10, RAB11FIP3, RAB13, RAB1A, RAB3A, RAB3D, RAB5IF, RAD1, RAVER1, RBM22, RBMS1, RBP5, RELA, REPIN1, RERE, REX1BD, RGL1, RHEB, RHOQ, RNASEH2C, RNF13, RNF214, RNF41, RNF5, ROCK2, RPL13, RPL30, RPL7L1, RPS7, RPUSD4, RRBP1, RREB1, RRM2B, RYBP, S100A10, S100A13, S100A16, S100A6, S1PR2, SAMD4B, SARS2, SCMH1, SELENBP1, SEMA4A, SEPHS1, SERPINH1, SERTAD3, SF3A3, SH3BP5, SHISA4, SIN3A, SIPA1L2, SIRAL1, SLC25A44, SLC26A2, SLC27A1, SLC29A1, SLC2A10, SLC38A1, SLC38A2, SLC43A2, SLC45A1, SMARCA2, SMARCA4, SMG5, SNAP47, SNED1, SNRPC, SNRPE, SNX21, SNX5, SOCS5, SOX17, SPATA2L, SPG7, SPINT2, SPMIP4, SPON2, SRF, SRP9, SRR, SSBP3, SSR2, ST3GAL1, STK11IP, STK24, STK40, STRN4, STT3A, STUB1, SURF1, SVIL, SYMPK, SYNPO, SYVN1, TAF11, TAPBPL, TBC1D16, TCEA3, TCIM, TCTN1, TEAD3, TFAP4, TFIP11, TGIF2, THRAP3, THYN1, TIMM17A, TIMM22, TINAGL1, TIRAP, TJAP1, TMED1, TMEM126A, TMEM127, TMEM135, TMEM18, TMEM184B, TMEM39A, TMEM43, TMOD3, TMX2, TNFRSF1A, TNIP2, TNPO2, TPD52L2, TPI1, TRAPPC3, TRIOBP, TRMT61A, TSHZ3, TSKU, TSPAN9, TTC14, TULP3, TWIST2, TXNDC12, TYK2, UBAP1, UBE2V1, UBQLN4, UBR2, UCKL1, UQCR10, UQCRB, UXS1, VAMP1, VAPA, VASN, VASP, VCP, VPS16, VPS72, WDR20, WDR26, WDR81, WIPF3, WIZ, WNT9A, WWTR1, XRCC3, YIPF2, YPEL5, YWHAZ, ZBTB2, ZBTB35, ZBTB46, ZFP36L2, ZFPM2, ZFYVE21, ZGPAT, ZHX1, ZHX2, ZNF101, ZNF136, ZNF217, ZNF236, ZNF263, ZNF384, ZNF429, ZNF431, ZNF436, ZNF439, ZNF491, ZNF493, ZNF500, ZNF557, ZNF576, ZNF691, ZNF706, ZNF737, ZNF775, ZNF791, ZNRD2, ZRANB1, ZSWIM1, ZSWIM3

Column: oncotarget-08-91558-s008.xls-TableS7_PRECOG_cluster-Supplementary_Table_7_The_prognostic_Z-scores_of_210_genes_regulated_by_super-enhancers_across_23_cancer_types
Caption: cancer datasets, we evaluated the prognostic potential for those target genes associated with super-enhancers (**Supplementary Table 7**)
Genes (207): AARS2, ABCC10, ACTN4, AKT1, AKT2, ANKRD49, AP2M1, APEX1, ARHGEF2, ARMC6, ASH2L, BAG4, BICD1, BPGM, BPNT2, C1RL, CCNL1, CD9, CDC37, CDC37L1, CDKN1B, CHD4, CHERP, CLSTN1, CLSTN3, CNOT4, COPB2, COPS7A, CREB3L2, CREM, CTSS, CUL7, DDX47, DERA, DEXI, DLGAP4, DNAJA3, DNAJC21, DNAJC5, DPM1, ECH1, ECSIT, EIF3K, EIF4EBP1, ELL, EMP2, ENO2, ENSA, EPHB3, ERLIN2, FAM131A, FBXO17, FGFR1, FKBP8, FNDC3B, FXYD5, GAB2, GAPDH, GET3, GGPS1, GLIS2, GOLPH3, GSPT1, GTPBP2, HAUS5, HEBP1, IER2, IPO9, IRF2BP2, IRGQ, ISYNA1, ITGB1, ITPKC, JUND, KCNK6, LAPTM4B, LSM1, LTBR, LYL1, MAGEF1, MAP1S, MCFD2, MCL1, ME3, MED26, MEF2D, MGRN1, MLF2, MNT, MRI1, MRPL15, MRPS12, MYC, MYO10, MYO1C, NACC1, NANOS3, NCALD, NDRG1, NDUFB5, NDUFC2, NEDD9, NFIX, NFKBIB, NR2C2AP, PABPC4, PDCD6, PEPD, PEX5, PHLDB1, PIK3R2, PLD1, PLD3, PLEKHG2, PMF1, POGZ, POLR2H, PPFIBP1, PPP1CB, PPP1R14A, PRKACA, PRKCE, PRKCSH, PSMB2, PSMD2, PSMD6, PSMD8, QTRT1, RAB3A, RAB3D, RAD1, RAVER1, REPIN1, RHOQ, RNF13, RPL7L1, RRM2B, S1PR2, SAMD4B, SARS2, SCMH1, SELENBP1, SEPHS1, SERPINH1, SERTAD3, SF3A3, SLC25A44, SLC27A1, SMARCA4, SMG5, SOCS5, SPINT2, SRF, ST3GAL1, STK40, TAPBPL, TEAD3, TFAP4, THRAP3, TJAP1, TMED1, TMEM126A, TMEM135, TNFRSF1A, TNPO2, TPD52L2, TPI1, TRAPPC3, TSKU, TSPAN9, TTC14, TULP3, TYK2, UBE2V1, UBQLN4, UBR2, UCKL1, UQCRB, VAMP1, VASN, VPS72, WDR26, WIZ, WWTR1, YIPF2, YWHAZ, ZBTB35, ZBTB46, ZGPAT, ZHX1, ZHX2, ZNF101, ZNF136, ZNF217, ZNF384, ZNF429, ZNF431, ZNF439, ZNF491, ZNF493, ZNF500, ZNF576, ZNF691, ZNF706, ZNF737, ZNF791, ZSWIM1

Column: oncotarget-08-91558-s004.xls-gain_final-Unnamed_1
Caption: number gain of enhancer and up-regulation of target genes in 212 TCGA tumor samples (**Supplementary Table 3**)
Genes (1730): AARS2, AASS, ABCB8, ABCC10, ABCF2, ABHD4, ABHD8, ABRAXAS2, ABT1, ACAA1, ACAA2, ACACB, ACAD10, ACAD8, ACADSB, ACAP2, ACBD3, ACER3, ACIN1, ACP5, ACSS2, ACTN4, ACTR2, ADAM17, ADAM33, ADAMTS1, ADAMTS12, ADAMTS16, ADCK2, ADCY3, ADCY5, ADD1, ADHFE1, ADI1, ADIPOR1, ADISSP, ADNP, ADPRS, ADRM1, ADSS2, AFMID, AFTPH, AGAP3, AGPAT3, AGPS, AGT, AGTR1, AK2, AK3, AKAP10, AKAP12, AKAP8, AKIRIN1, AKIRIN2, AKR1A1, AKT1, AKT2, ALG1, ALG3, ALPK3, AMDHD2, AMN1, ANAPC13, ANKRD16, ANKRD39, ANKRD49, ANKRD54, ANKS3, ANO6, AP1B1, AP1M1, AP2M1, AP3M2, APAF1, APEX1, APH1A, APOC1, APOE, APP, AQP11, ARAP1, ARCN1, ARHGAP25, ARHGEF11, ARHGEF12, ARHGEF17, ARHGEF18, ARHGEF2, ARHGEF37, ARID2, ARID4B, ARL6IP1, ARL8A, ARMC6, ARMC8, ARNT, ARNT2, ARPC2, ARRB1, ARRDC2, ASAP3, ASB13, ASCC2, ASH2L, ATF2, ATF4, ATF6, ATF6B, ATG16L2, ATG3, ATG9A, ATM, ATN1, ATP1A1, ATP1B3, ATP2B4, ATP5F1A, ATP5F1B, ATP5MJ, ATP6V0B, ATP6V1C1, ATP6V1H, ATP9A, ATXN7, ATXN7L3, AXIN1, AZIN1, B4GALT2, B9D2, BABAM2, BACE1, BAG3, BAG4, BAG5, BAZ2A, BBS9, BBX, BCAS2, BCAT1, BCCIP, BCL2L2, BCL6, BCL9L, BICD1, BIN1, BIRC2, BLCAP, BLVRB, BMERB1, BMPR2, BMS1, BNC2, BNIP3, BOC, BOLA1, BPGM, BPNT2, BRD4, BRF1, BRF2, BRIX1, BSDC1, BST2, BTD, BTG2, BYSL, BZW1, C11orf24, C12orf43, C14orf119, C18orf21, C18orf32, C19orf53, C1R, C1RL, C1S, C1orf198, C1orf21, C1orf216, C1orf56, C20orf96, C3, C5orf22, C8orf58, CABYR, CADM4, CALCOCO1, CALM2, CALR, CALU, CAMK2G, CAMKK1, CAMKK2, CAP1, CAP2, CAPN2, CAPN5, CAPNS1, CAPRIN1, CAPS, CAPZB, CARD6, CASP4, CASTOR1, CAT, CBS, CBX3, CBX6, CCDC107, CCDC117, CCDC124, CCDC127, CCDC3, CCDC34, CCDC47, CCDC8, CCDC97, CCN4, CCNB1IP1, CCND1, CCNK, CCNL1, CCNY, CCT3, CD151, CD164, CD22, CD27, CD59, CD9, CDC25B, CDC37, CDC37L1, CDC42BPB, CDC42EP1, CDC42SE1, CDC50A, CDC5L, CDC73, CDCA4, CDK10, CDK13, CDKN1B, CDS2, CEBPB, CENPO, CEP164, CEP350, CEP57, CEP63, CEP68, CFAP298, CFAP410, CFL1, CHAD, CHCHD3, CHCHD7, CHD3, CHD4, CHERP, CHIC2, CHMP4B, CHMP7, CHPF, CHPF2, CHTF18, CIC, CIITA, CINP, CITED4, CKLF, CLIC1, CLIP2, CLNS1A, CLSTN1, CLSTN2, CLSTN3, CLXN, CMBL, CNN1, CNOT12, CNOT4, CNPY3, CNST, CNTROB, COG2, COL14A1, COL16A1, COL3A1, COL6A3, COL7A1, COMMD2, COPB2, COPE, COPS7A, COPS8, COPZ1, COQ10B, CORO1C, COX11, COX17, COX5A, COX6B1, COX6C, COX7A2L, CPXM1, CREB3L2, CREB5, CREBBP, CREBZF, CREM, CRK, CRNKL1, CRYZL1, CS, CSNK1A1, CSRNP3, CTBP2, CTDSP2, CTDSPL, CTNNBIP1, CTNND1, CTNS, CTSA, CTSS, CTTN, CUL7, CYB5D1, CYB5R1, CYCS, CYREN, DAAM2, DAD1, DAP, DAP3, DAXX, DBNDD2, DCAF10, DCPS, DCTN2, DCTN4, DCTN6, DCUN1D5, DDA1, DDHD2, DDX10, DDX27, DDX47, DDX54, DEGS1, DENND2A, DENND3, DERA, DERL1, DES, DEXI, DHCR7, DHPS, DHX16, DHX32, DHX37, DIDO1, DIP2C, DISP1, DKK3, DLG5, DLGAP4, DMAP1, DMPK, DMWD, DNAAF9, DNAJA3, DNAJA4, DNAJC11, DNAJC14, DNAJC21, DNAJC5, DNASE1, DNASE2, DNM2, DNMT3A, DOP1B, DPF2, DPM1, DSG2, DSP, DSTN, DTNA, DTX3, DUS3L, DUSP16, DUSP26, DYNC1LI2, DYNC2I1, DYNC2LI1, DYNLRB1, DYRK1A, E2F1, E4F1, EAF1, EBNA1BP2, ECD, ECH1, ECHDC3, ECSIT, EDC3, EED, EEF1A1, EEPD1, EFNA1, EFNB3, EGLN2, EHBP1, EHBP1L1, EID2B, EIF2B5, EIF3A, EIF3D, EIF3E, EIF3K, EIF3L, EIF3M, EIF4A1, EIF4A3, EIF4E2, EIF4EBP1, EIF5, EIF5A, EIPR1, ELAVL1, ELK3, ELL, ELOF1, EMD, EMP2, ENAH, ENDOD1, ENO1, ENO2, ENSA, ENTPD4, ENTREP3, EOLA2, EPAS1, EPC1, EPHB3, EPHX1, EPS8, ERCC4, ERF, ERI1, ERLIN2, ERP29, ESF1, ESYT2, ETHE1, ETNK2, EVI5, EXOC1, EXOSC5, EXT1, FAH, FAHD1, FAHD2A, FAM110B, FAM117B, FAM131A, FAM168A, FAM193A, FAM32A, FAM43A, FAM53B, FAM89B, FAM91A1, FANCE, FARP1, FARSA, FASTKD5, FBH1, FBXL14, FBXL5, FBXL7, FBXL8, FBXO17, FBXO27, FBXO28, FBXO3, FBXO32, FBXO46, FBXO9, FBXW8, FDX2, FGFR1, FGFR1OP2, FGFRL1, FHL3, FIBP, FITM1, FKBP8, FKBP9, FKRP, FLAD1, FLOT1, FLOT2, FLVCR1, FLYWCH1, FMNL2, FMOD, FNDC3B, FNDC4, FOSL2, FOXJ2, FOXJ3, FOXN2, FOXO3, FOXP1, FOXRED2, FRMD8, FRS3, FTL, FUCA1, FUT4, FXYD5, FYRD1, FZD4, G6PD, GAA, GAB2, GADD45GIP1, GALE, GALNT1, GALNT11, GALNT17, GALNT2, GAPDH, GAS2L1, GATAD2A, GBA2, GCAT, GDE1, GDF15, GDI2, GDNF, GEMIN4, GEMIN6, GEMIN7, GET3, GFPT1, GGA1, GGCT, GGPS1, GINS1, GJC2, GLI4, GLIS2, GLIS3, GLRX5, GLTP, GLUL, GMCL1, GMPR, GNE, GNG12, GNG4, GNS, GOLPH3, GOLPH3L, GPC1, GPN1, GPR137B, GPR157, GPR162, GPRC5A, GPX3, GPX7, GRINA, GRWD1, GSPT1, GSS, GSTK1, GTF2E1, GTF2E2, GTF2H1, GTF3C2, GTPBP2, GULP1, GUSB, GXYLT2, GYG1, GZF1, H1-0, H3C4, H6PD, HACL2, HADHB, HAPLN2, HAUS4, HAUS5, HAUS7, HCFC1R1, HDAC1, HDAC4, HDDC2, HDLBP, HEBP1, HECTD3, HES1, HEXA, HEXIM1, HIBADH, HIBCH, HINT2, HMG20A, HMGCL, HMGN4, HMOX2, HNRNPA2B1, HNRNPA3, HNRNPC, HNRNPM, HNRNPR, HNRNPUL1, HOMER3, HOXC4, HOXC6, HOXC8, HOXD1, HOXD3, HOXD4, HRCT1, HS6ST1, HSP90AB1, HSPA12A, HTRA1, HYLS1, IDI1, IER2, IER3IP1, IFT140, IGFBP5, IGFBP7, IKBKB, IKZF4, IL17RC, ILF3, ILKAP, IMMT, IMP3, IMPACT, INF2, ING3, ING4, INHBB, INPP5B, INPP5F, INPPL1, IP6K2, IPO13, IPO5, IPO9, IQCC, IQCE, IREB2, IRF2BP1, IRF2BP2, IRGQ, IRS1, ISCU, ISG20L2, ISYNA1, ITGA6, ITGB1, ITGB1BP1, ITGB8, ITM2C, ITPKB, ITPKC, ITSN2, IVNS1ABP, IWS1, JAK2, JAK3, JMJD1C, JTB, JUND, KANK1, KANK2, KBTBD2, KCNE3, KCNH2, KCNK6, KCNMB2, KCTD10, KCTD15, KCTD20, KCTD21, KCTD7, KDM1A, KDM1B, KDM2B, KDM4C, KDM6B, KEAP1, KHDC4, KIAA0232, KIF1B, KIF5B, KLC1, KLF10, KLHDC2, KLHDC3, KLHL24, KPNA6, KREMEN1, KTI12, LAGE3, LAMA5, LAMC1, LANCL2, LAPTM4B, LASP1, LCLAT1, LDHA, LDLR, LGALS3BP, LGI4, LIMK2, LIN7B, LIN7C, LITAF, LMNA, LOXL2, LPAR2, LPIN2, LRFN3, LRIG3, LRP10, LRP3, LRP5, LRRC32, LRRC37A, LRRC37A3, LRRC42, LRRC58, LRRC61, LRRC8D, LRRN2, LSG1, LSM1, LSM10, LSM14A, LSM2, LSM4, LTAP1, LTBR, LUC7L, LUC7L2, LY6E, LYL1, LZIC, M6PR, MAD2L1BP, MAEA, MAG, MAGEF1, MAK16, MAML2, MAMLD1, MAMSTR, MAN2B1, MANSC1, MAP1S, MAP3K10, MAP3K13, MAP3K20, MAP4, MAP7D1, MARCKSL1, MARF1, MBD6, MCFD2, MCL1, MCM3, MCM5, MCPH1, MDM2, ME3, MEA1, MED15, MED26, MED29, MEF2B, MEF2D, MEGF8, MESD, METAP2, MEX3A, MFSD6, MGAT3, MGRN1, MICALL1, MINDY1, MINDY4, MKRN1, MLF2, MLLT10, MNT, MOCOS, MOCS3, MOV10, MPV17L, MR1, MRFAP1, MRI1, MRPL15, MRPL2, MRPL28, MRPL34, MRPL37, MRPL44, MRPL51, MRPL52, MRPL9, MRPS12, MRPS15, MRPS17, MRPS18A, MRPS25, MRPS35, MRPS6, MRTFB, MSH2, MSI2, MSL1, MSRB2, MTA3, MTCH1, MTDH, MTF1, MTFP1, MTHFD1, MTM1, MTX2, MUS81, MVK, MXD4, MXI1, MYC, MYCBP, MYL12B, MYLIP, MYO10, MYO1C, MYPOP, NAA20, NAAA, NAB1, NAB2, NACC1, NADSYN1, NANOS3, NAP1L1, NAPB, NASP, NAV1, NCALD, NCAPD2, NCK1, NCOA2, NCOA5, NCOR2, NDRG1, NDRG2, NDRG3, NDST1, NDST2, NDUFA11, NDUFB4, NDUFB5, NDUFC2, NDUFS2, NDUFS5, NEDD9, NEK7, NES, NET1, NFE2L1, NFIX, NFKBIB, NFU1, NFX1, NFYA, NIPAL2, NIPBL, NLGN2, NME3, NME6, NMNAT3, NMRAL1, NMT2, NOD1, NOL12, NOL9, NOTCH3, NOTCH4, NPLOC4, NPR1, NQO2, NR2C2AP, NR2F6, NRAS, NRM, NRP2, NRSN2, NSUN2, NTAN1, NTF3, NUB1, NUBP2, NUCKS1, NUCLEOLIN, NUMBL, NXN, OAF, OAS2, ODC1, OGFR, OPA3, OPRL1, OPTN, ORMDL1, OSBPL9, OSGEP, OSGEPL1, OSGIN2, OSMR, OSR2, OST4, OTUD3, OTUD5, OTULINL, OXCT1, P4HA1, PA2G4, PABPC1L, PABPC4, PABPN1, PAF1, PAFAH1B1, PAFAH1B2, PAK4, PALMD, PAM16, PANX1, PAQR8, PARD3, PARD6B, PARK7, PARL, PARP1, PARP10, PARP2, PARP6, PATL1, PATZ1, PAWR, PBX2, PBXIP1, PCF11, PCGF3, PCIF1, PCNA, PCSK7, PCYT1A, PCYT2, PDCD4, PDCD5, PDCD6, PDCL3, PDE3A, PDE4A, PDIA4, PDIA6, PDK2, PDLIM2, PDXP, PDZD2, PEA15, PEBP1, PEDS1, PEF1, PEPD, PES1, PEX14, PEX2, PEX39, PEX5, PEX6, PFDN4, PFKFB2, PFN2, PGAP6, PGLS, PGM5, PGR, PGS1, PHC1, PHC2, PHF13, PHF20, PHF20L1, PHF3, PHLDA3, PHLDB1, PHOSPHO2, PHYH, PI16, PI4KB, PICALM, PIGU, PIK3C3, PIK3CD, PIK3R2, PIM1, PIP4K2C, PIP5K1A, PITRM1, PKD1, PKDCC, PKNOX1, PLA2G6, PLAT, PLBD2, PLCD1, PLD1, PLD3, PLEC, PLEKHA1, PLEKHA5, PLEKHB1, PLEKHF1, PLEKHG2, PLEKHG5, PLEKHO1, PLIN3, PLOD2, PLP2, PLPBP, PLSCR3, PLSCR4, PLTP, PLXNA4, PLXNB1, PMF1, PML, PMM2, PMVK, PNO1, PNRC2, POFUT2, POFUT4, POGZ, POLA2, POLD3, POLR2F, POLR2H, POLR2I, POLR2K, POLR2L, POLR3D, POMGNT1, PPDPF, PPFIBP1, PPHLN1, PPIE, PPIG, PPIL1, PPM1B, PPP1CB, PPP1R13B, PPP1R14A, PPP1R1B, PPP1R3E, PPP1R3G, PPP2CB, PPP2R5C, PPP3R1, PPP4R2, PRDX1, PRDX2, PRDX3, PREB, PREPL, PRKACA, PRKAR2A, PRKCE, PRKCI, PRKCSH, PRMT2IP, PRPF38A, PRPF8, PRPH2, PRR15, PRSS23, PRX, PSENEN, PSMA4, PSMB2, PSMB5, PSMD1, PSMD14, PSMD2, PSMD6, PSMD8, PSME1, PSMG4, PTAR1, PTDSS1, PTMS, PTP4A2, PTP4A3, PTPN1, PTPN9, PTPRF, PUM2, PUS3, PXDN, PXN, PYCR2, QPCTL, QRSL1, QSOX1, QTRT1, R3HCC1, R3HDM2, RAB10, RAB11FIP3, RAB13, RAB1A, RAB22A, RAB2B, RAB34, RAB35, RAB3A, RAB3D, RAB40C, RAB5IF, RAB6A, RAB8A, RAD1, RALGPS2, RALY, RAMP1, RAP1B, RARRES1, RARRES2, RASA2, RASSF8, RAVER1, RBKS, RBM17, RBM22, RBM42, RBMS1, RBP5, RBP7, RECK, RELA, REP15, REPIN1, RERE, REST, RETSAT, REX1BD, RFX1, RFX5, RGL1, RGMA, RGP1, RHBDD1, RHEB, RHOBTB2, RHOQ, RIN2, RIPK1, RNASEH2C, RNF11, RNF121, RNF122, RNF13, RNF168, RNF169, RNF185, RNF187, RNF19A, RNF2, RNF213, RNF214, RNF215, RNF220, RNF31, RNF34, RNF38, RNF41, RNF5, RNF7, RNPEP, RNPS1, ROCK2, RPA1, RPAP2, RPL13, RPL22, RPL30, RPL5, RPL6, RPL7L1, RPRD1A, RPRD1B, RPS16, RPS19BP1, RPS21, RPS24, RPS3, RPS6, RPS7, RPSA, RPTOR, RPUSD4, RRAGA, RRAGC, RRBP1, RREB1, RRM2B, RRN3, RRS1, RSL1D1, RUSC1, RUSC2, RXRB, RXYLT1, RYBP, S100A1, S100A10, S100A11, S100A13, S100A16, S100A4, S100A6, S1PR2, SAE1, SALL2, SAMD1, SAMD4B, SAMD8, SARS2, SART1, SBDS, SCARA5, SCMH1, SCN1B, SCRN1, SCRN2, SCRN3, SDC2, SDCBP, SDHAF1, SEC11A, SEC23IP, SEC24C, SEC63, SELENBP1, SEMA4A, SEMA4C, SENP2, SEPHS1, SERINC3, SERP1, SERPINF1, SERPINH1, SERTAD3, SESN1, SETBP1, SETD1B, SETD3, SF3A3, SF3B1, SF3B4, SFRP1, SH3BP1, SH3BP2, SH3BP5, SHISA4, SHOC2, SHPK, SHQ1, SIAE, SIK3, SIN3A, SINHCAF, SIPA1L2, SIRAL1, SIRT2, SIX5, SKIL, SKP2, SLC10A3, SLC16A5, SLC1A1, SLC1A3, SLC20A2, SLC22A5, SLC25A10, SLC25A33, SLC25A35, SLC25A42, SLC25A44, SLC26A1, SLC26A11, SLC26A2, SLC27A1, SLC29A1, SLC2A3, SLC2A4RG, SLC35A5, SLC35E1, SLC35E4, SLC35F5, SLC35H1, SLC37A1, SLC38A1, SLC38A10, SLC38A2, SLC39A6, SLC43A2, SLC45A1, SLC4A2, SLC5A3, SLC66A2, SLC75A1, SLC7A10, SMARCA2, SMARCA4, SMARCC2, SMG5, SMPD2, SMU1, SMUG1, SNAI1, SNAP29, SNAP47, SNAPC2, SNAPC3, SNED1, SNN, SNRPC, SNRPD2, SNRPE, SNTA1, SNUPN, SNX19, SNX21, SNX3, SNX5, SOAT1, SOCS1, SOCS5, SON, SORBS3, SOX12, SOX13, SOX17, SOX4, SPATA13, SPATA2L, SPG7, SPINT2, SPMIP4, SPON2, SRF, SRGAP1, SRP9, SRR, SRXN1, SS18, SSBP3, SSPN, SSR2, SSR3, SSRP1, ST3GAL1, STARD7, STK11IP, STK24, STK38L, STK40, STRN4, STT3A, STUB1, STX10, STX16, SUB1, SUCLG1, SUMO1, SUOX, SUPT16H, SUPT4H1, SUPT7L, SURF1, SVIL, SVOPL, SYMPK, SYNCRIP, SYNPO, SYVN1, TAB1, TAF11, TAF1B, TAF1D, TAF5L, TALDO1, TANC1, TAOK3, TAPBP, TAPBPL, TBC1D10A, TBC1D16, TBC1D20, TBC1D22B, TBC1D25, TBCB, TBCEL, TBL1XR1, TCEA3, TCF19, TCFL5, TCIM, TCTN1, TEAD3, TENT4A, TEP1, TERF1, TFAP4, TFB2M, TFE3, TFG, TFIP11, TFPI, TGFB1, TGIF2, THAP3, THNSL1, THRAP3, THTPA, THYN1, TIAL1, TIMM17A, TIMM22, TINAGL1, TIRAP, TJAP1, TK2, TLCD3A, TLCD5, TLN1, TM2D2, TM7SF3, TM9SF1, TMCC3, TMCO4, TMED1, TMEM125, TMEM126A, TMEM127, TMEM135, TMEM143, TMEM14A, TMEM14B, TMEM14C, TMEM177, TMEM18, TMEM184B, TMEM198, TMEM205, TMEM209, TMEM218, TMEM25, TMEM39A, TMEM43, TMEM53, TMEM63A, TMEM79, TMEM87B, TMEM8B, TMEM9, TMEM97, TMOD3, TMUB1, TMX2, TNFAIP2, TNFRSF1A, TNFSF10, TNFSF13, TNIP2, TNPO2, TOGARAM1, TOMM20, TOMM22, TOMM34, TOMM6, TOPORS, TOR1AIP1, TPD52L1, TPD52L2, TPI1, TPM4, TRA2A, TRA2B, TRAF7, TRAM2, TRAP1, TRAPPC2L, TRAPPC3, TRIB3, TRIM26, TRIM62, TRIO, TRIOBP, TRIR, TRMT1, TRMT61A, TSC22D2, TSHZ3, TSKU, TSLIG3A, TSPAN9, TST, TTC14, TTC28, TTL, TULP3, TUSC3, TWIST2, TXLNA, TXNDC11, TXNDC12, TXNL4A, TYK2, UBA2, UBAP1, UBE2F, UBE2G2, UBE2H, UBE2I, UBE2L6, UBE2QL1, UBE2R2, UBE2V1, UBE3B, UBL4A, UBN2, UBQLN4, UBR2, UBR5, UBXN7, UCKL1, UHRF2, ULK2, UNC13B, UNKL, UPF1, UQCR10, UQCRB, UROD, USP14, USP21, USP35, USP46, USP47, UTP3, UXS1, UXT, VAMP1, VAMP3, VANGL1, VANGL2, VAPA, VAPB, VASN, VASP, VCL, VCP, VDAC2, VDAC3, VGLL3, VPS13B, VPS16, VPS26B, VPS72, VPS8, VSIG10, WARS2, WASL, WDR1, WDR20, WDR24, WDR26, WDR73, WDR81, WDSUB1, WIPF3, WIZ, WNK1, WNT5B, WNT9A, WWP1, WWTR1, XBP1, XPC, XRCC1, XRCC3, YAP1, YARS1, YBX1, YES1, YIPF2, YIPF3, YPEL5, YTHDF1, YWHAB, YWHAE, YWHAH, YWHAQ, YWHAZ, YY1, ZBTB10, ZBTB2, ZBTB22, ZBTB35, ZBTB4, ZBTB44, ZBTB46, ZBTB5, ZBTB8A, ZC3H10, ZCCHC7, ZDHHC5, ZFAND3, ZFAND6, ZFP36L2, ZFPM2, ZFR, ZFYVE21, ZFYVE28, ZGPAT, ZHX1, ZHX2, ZKSCAN3, ZMAT5, ZMIZ1, ZNF101, ZNF136, ZNF14, ZNF155, ZNF174, ZNF205, ZNF213, ZNF217, ZNF219, ZNF221, ZNF234, ZNF236, ZNF253, ZNF263, ZNF266, ZNF276, ZNF302, ZNF318, ZNF333, ZNF335, ZNF37A, ZNF384, ZNF414, ZNF420, ZNF426, ZNF428, ZNF429, ZNF430, ZNF431, ZNF436, ZNF439, ZNF44, ZNF441, ZNF45, ZNF491, ZNF493, ZNF496, ZNF500, ZNF513, ZNF557, ZNF576, ZNF592, ZNF598, ZNF639, ZNF664, ZNF669, ZNF680, ZNF684, ZNF69, ZNF691, ZNF700, ZNF703, ZNF704, ZNF706, ZNF708, ZNF737, ZNF738, ZNF775, ZNF791, ZNF805, ZNF844, ZNF846, ZNRD2, ZNRF2, ZRANB1, ZSCAN16, ZSCAN20, ZSWIM1, ZYG11B, ZYX
